Gene lists read by software from the paper's tables and supplementary files (Rummagene). Names were converted to human gene symbols, whatever the organism studied; row order is not kept.

Genes (7): CYP1A2 CYP2C8 CYP2E1 CYP2C9 CYP2C19 CYP2B6 CYP2D6
Column: fphar-09-01264.nxml--CYP450_isoforms
Caption: metabolites. Inhibitors and their final concentration for CYP450s enzyme identification were listed in Table **1**  Inhibitors and their final concentration for CYP450s enzyme identificationCYP1A2CYP2B6CYP2C8CYP2C9CYP2C19CYP2D6CYP3A4/5CYP2E1

Paper: PMC6232370
